Paper: PMC6459809
Source: Rummagene, which extracts columns of genes from supplementary tables. Genes are given as human symbols even where the study used another organism, and not in the table's order.

Column: 12035_2018_1252_MOESM2_ESM.xlsx-S2-IPA_Results_for_DEGs
Caption: brain region and cell type are primary contributors to variance in gene expression (Fig. **S1**)  (XLSX 40.0 MB)
Genes (560): MPZ EGFR SERTAD2 NLRC5 HTT ANGPT2 PTCH1 DGAT2 ATF4 NPC1 ZNF217 PARP1 RALGDS H3C14 CREB1 GAST FGF21 AKR1B1 S100A8 ARSA WAS P2RY14 KNG1 DDIT3 B2M POLG GDF9 TSPO GABRA1 NOTCH1 TNFSF18 IPMK ATP2A2 LATS2 SNTA1 CFTR MXD1 ERFE NR2F1 TFB1M ACOX1 AIF1 ACE FOXP1 SOD2 USF1 BAG6 ACP1 NFATC1 ITGA9 NOTCH4 RANBP9 TXN2 BMP10 AIFM1 FGF2 NPY1R ACLY GADD45A DYNLT3 DDB1 MAPKAPK3 VGF NRG2 TAP1 SNW1 CHRM4 EIF2AK3 DPY30 CEBPB DYSF CAMK4 MAPK8IP1 GH1 ADRA2B L3MBTL2 PHB1 LMCD1 ADRA1B NF1 TRH POSTN YWHAG IL15RA RXRB SOX18 ALB CHEK1 SIRPA ITGB1BP1 TFRC GNAQ TAPBP CINP FGF19 A2M FTL ERAP1 DKK1 PNPT1 NPY CXCR2 TOPBP1 PSMB9 PAX8 FBXL5 PTPA RGS19 GPAM NRF1 MEP1B SLC13A1 BCL2L12 C1QA FLT1 ROCK1 CCNA2 MAP2K4 DUSP6 RORA PRAME DMD AHCY ERBB3 RNF20 ATP2B2 FOXF2 BDKRB2 NECTIN1 TLX3 ASCL2 PDGFC ABCB7 BMAL1 NSD1 HRG ARNT TNFSF12 ZEB1 DLL4 IL3 WDTC1 CTSV NCK2 IMPACT POU4F1 DNMT3L OSMR MKNK1 GPAT3 PENK ARID1A TP63 CLOCK ACVR2A CAPN3 PITX1 PDGFRA NAPA FLOT1 HOXA9 HOXC6 GJB6 SLC8A1 ERBB4 SGCA GHRL PLIN5 GLDN LIN28A BMP15 BCL3 MNT BAK1 NPY2R OXT HIC1 HSPA5 CLTC SMARCA2 RASGRP2 CCK RAF1 TAF5 TIAL1 NR4A1 DRD2 GNAI2 GRIA1 B3GAT2 PDX1 BTG2 PRKAA1 SHANK3 GPX1 ATN1 PPIA SGCD RTN4 ATF1 NFYA RETN DNM1L NUBP1 PIK3CG RYR2 CEBPG F3 CBX3 MAPT RETNLB LCN2 IGF2BP1 ELAVL1 APLNR RORC PLAGL1 TGFB1 ATXN7 HES5 PRKACB CLTRN PIAS1 VANGL2 DAXX FGF10 FH NRG1 PPP1R15A HLA-B ATAD2 SP6 PRNP PLCL1 KPNA1 KLF6 PMCH FAS RHOG LRAT RBL1 TMOD1 ACE2 APC PIGT AICDA PRRX2 INS SNRK ZNF512B PCYT1A APLN MAP2K7 KLF15 BDNF CCNC CDK5 NR3C2 THRA CNTF RPS6KB1 NRIP1 TEF SP2 IL2 GLIS2 NR2C2 AKAP5 NR1H4 MYBL2 SMAD1 CCT5 BAG1 IKBKE BTRC MAML1 CBX2 EPAS1 KCNIP2 TRIB3 PRL METAP2 ACADS HBB VHL ST6GALNAC2 HCRT CUL4B HNF1A CDK8 DAG1 KHDRBS2 C1QBP MRTFA FOS KDM1A NSD3 CD200 GATA2 SERPIND1 NFASC TRIB1 NTRK1 FEZF1 BMP6 HTR4 NPTX1 CD59 CHADL GNRH1 NRCAM TAF6 MMS19 U2AF2 RAPGEF1 EPHX2 UBA6 ESRRG DUSP5 KCNQ2 BRCA1 CYP3A4 NFE2L2 STAT4 DMP1 FBXO2 LOX NDUFAB1 E2F5 FMO3 ADCYAP1 HDAC4 NOSIP GLUL ECT2 CYP27A1 MED1 ZNF335 COPS2 SIX3 TFDP1 RHOA RNF187 BMPR1A TP53 KLF9 PHF8 MYCN APOA4 SBDS EDF1 CIITA GTF2IRD1 TGIF1 PEMT ELK4 CPE DDX3X HIF1A PROK1 IL10RA HES1 KLF3 SERPINA1 DIO3 TNF KCNIP3 GTF2I NEUROD1 CNR1 DUSP16 CTBP1 MRTFB PTGER4 PRKAA2 AURKB CYP19A1 ALDH3A1 SPTLC2 AGTR1 KAT2B TINCR LRRC8C IL1B NCKAP1L PBX2 BRD4 SIGMAR1 ELOVL2 PPARD BAD UHRF2 PADI4 CASP1 DLL3 NKX2-3 EMX2 EBF1 DNAJB4 P2RY1 CRH DYRK1A NASP PTH AP1M1 STAU1 KAT7 MAF CHEK2 TH RGN MFN2 PTBP1 LEP HNF1B GUCA2B YWHAZ PSEN1 IFI30 IAPP RHOJ TCP1 SETX RBP3 NPPC S100A12 MAFB ARF1 P2RY6 MYOC SPARC PPP3CB CTR9 TSC2 PAX1 PML FCER2 SAA1 MIF FGF7 UIMC1 IGBP1 GHR CHD4 EIF2B1 IFNB1 NR1H2 PLCL2 TRA SOX9 E2F8 PPIF FSHB MAPK1 SLCO1B3 DACT3 HMGA1 HFE KRAS YAP1 PDK4 STAT5B FRMD6 BCAR3 CD247 SCD ATG7 CALCA RPS6KB2 ARHGEF28 SRPK3 DMTF1 SRY DBH ADORA2A APP ABCC8 LPL FMR1 P2RY4 LIPE ID4 MSTN FBXO32 TAF1 PRKD1 PKNOX1 FN1 NKX2-5 NFE2L1 NACC1 SH2B3 IDH1 CRABP2 TERF2 ACVR1C POMC SKI PSMB5 PSEN2 PPARA APOE BSCL2 IGFBP5 PPP1R1B NFATC3 IFNG ATF5 CHI3L1 CSHL1 SLC4A1 BAX FTMT GATA5 SP3 BCAR1 KCNJ11 SMAD5 ALDH1A2 GLI1 S100A9 MAPK7 ATR DNAJC3 HNF4A SOD1 HMGN1 EPB41 CTSB CGGBP1 HGS RIT1 HOXD10 FOXF1 GDF2 COL1A1 ZBTB17 FTH1 FZD4 OBP2B RPS6KA3 TGFBR1 PEBP4 GATA4 KDM3A WWC1 BRF1 EIF4G2 KLF13 GATA3 GDF15 ALOX5 SUV39H1 NCOA6 CFB YBX3 ADM PTGS1 NEUROD2 TPD52

Column: 12035_2018_1252_MOESM2_ESM.xlsx-S7-IPA_Results_for_Selection-Responsive_Modules
Caption: brain region and cell type are primary contributors to variance in gene expression (Fig. **S1**)  (XLSX 40.0 MB)
Genes (2051): ZNF467 BPIFA1 MPO NAB2 MAPK11 FOXA3 PALS1 ACOT13 PDCD6 SMARCB1 PRKN RELB FSTL3 SOX8 HHEX ILF2 SLC25A13 WNT5B IL17B AFF1 IGF2BP1 PSMD10 RPN2 RNF8 SIRT1 PGR ASB9 IRS2 PRKCD GRIA4 TWIST1 TNFRSF18 C1QL1 ARRB2 NOTCH1 MAP2K5 TCF3 OSM TLCD3A NCKAP1 DBI MTBP MEIS2 RIPK1 MTHFR S1PR1 IRAK1BP1 GDF11 RPLP2 DRD3 GPC3 NOX4 POU4F2 PCGF6 GCNT1 ATF7 CCN1 PTGS1 DAXX TNFAIP3 AIFM1 RXRG PDGFB PIAS2 PRAME MAP3K1 PTN PLAC1 SOAT1 IAPP EID2 ETS1 PIM2 TOP1 COG7 RUNX3 ADRB2 ZIC1 MAPK7 BARD1 ATG16L1 PLCD1 MAP2K2 UBTF WWOX ARNT PKD1 MAP3K5 TFPI FBXW7 PDLIM2 GPR4 NR2C1 MEN1 PRKAR1A DUSP5 INHBA STK40 ZNF281 FECH MTX2 PHIP GRK2 ACADS EHD3 RCOR2 KRT1 DSP CDKN2C S100A11 PACS1 GSTA1 EGLN1 GATA1 ECSCR CDX2 CRTC2 PPP1R14B SYK IRF3 ESR1 LSM1 GRHL2 WWP1 CIAO1 BRAF PRDM16 PTPRT DESI2 SFTPA1 LY75 PPRC1 NPBWR1 RAMP3 HIC1 RFX1 CRY1 PTPA ALYREF KMT2E UTS2 FGFR4 RBPJ IL12RB2 PRDM5 SMAD3 HTR7 SERPINA1 HLF TPT1 DHX8 NINJ1 WTAP PCBP4 MOV10L1 PIK3R2 RASGRP3 DLGAP3 CD247 ADAMTS9 ADCY2 FASTK N4BP1 NTRK1 NR2E3 DLL4 AKAP12 RAPSN PRDX2 LGALS3 PRL RETNLB CD38 PPP1R3C PLAGL1 APOB KLHL17 RBM25 KL HRG STING1 BCL2 ACOX1 OMA1 ICAM1 SP1 ITSN1 JADE1 MAML2 SOX10 NR0B2 BGN LAMTOR3 BACE1 DAPK1 LEP ADRB1 TRPS1 SOX9 MAP4K4 GCGR IL9R NUP107 PRDM14 CARTPT CBFA2T3 L3MBTL2 IRF2 AGPS SRSF2 RPL23 HSPE1 IL10 LONP1 SV2B FST SENP1 DNAJA3 IRF1 P2RY6 LPAR3 HSF1 SMARCD3 ATP9A LPA MMP14 RPL24 IL2 LGALS9 PDGFA OLFM2 TGFB3 ISX ILF3 ATIC TFDP1 TFRC IL15 PINK1 RASSF1 TIMM50 ITGA11 LATS2 CASZ1 ACKR3 GPR37L1 IL17RB TGIF1 MAPK12 NAP1L1 IGFBP2 HSF2 PIAS4 TGM2 TGFBR2 DDX25 EPB41 EOMES MCM8 ZFP36 ATF4 CDH13 TRIM41 RRP1B NFATC4 RBFOX1 PIK3R5 KITLG KCNK9 USP19 PBRM1 PRAG1 TH SIN3A HTR4 FOXA2 TRIM16 GRIP1 NKAP JMJD1C FASN KRT71 RGS7 ITGA9 ARHGEF2 LYL1 LTB4R B2M PTPN11 ABI1 CPE COMT GNAS PDGFRA RHOA MKNK1 DMBT1 CRTC3 FOXO3 NKX6-1 ZDHHC8 MYBPC3 PRKCE ADRA1B ZFP57 FGFR3 PPP3R1 SP2 NOLC1 CACNA2D1 ERP29 RUNX1 ITGAM ABCB6 GPAT3 HIF3A ACIN1 KIFAP3 VPS26B IDH2 ZBTB7A ADD2 ZKSCAN3 TAC4 RNF111 PCK1 DKK1 RECK GPR132 SMURF2 HNRNPD APOA1 PIWIL2 PDPK1 GPER1 GABPA CRX ELAC2 TOR2A CTSV ANKS1A UTS2R GTPBP4 ALKBH3 FGF8 SPARC ESX1 PTP4A1 E2F2 NEUROD1 TIMP3 CTLA4 RACK1 NR1H3 SNCA SMTNL1 PAX6 DNAH8 NEFL CAPN3 CELSR3 TMED10 RPS6KA4 FUT7 SIRT2 E2F1 NR1I2 CHGB MAML3 GRIA2 RARA LIMS2 PER1 SRPK3 PIN1 UBE4B CCNG1 TPD52 USP37 ATG12 VDAC1 CDK2 BCL2A1 RARG TBL1XR1 MN1 PRKCG OXT PHF2 RPLP0 MEF2C SOX2 ZMPSTE24 PTEN DROSHA MTF1 MAPK10 AKR1B1 NUCB2 SLC33A1 ZEB2 ARHGEF1 SST CAMK4 EFNA2 DYNLL1 FFAR4 LIF HNF4A ABCA1 CBX2 GHSR ID4 MYOG VCL NOSIP SREBF1 RIOX1 EIF2B2 LDLR PHB1 PPIF DAND5 IL11RA ITGAV SEMA3A DNTTIP1 CDC37 IKZF1 MMP9 LAMA2 SIM1 SH3BP2 WNT16 NACA TBXA2R ATE1 FXYD1 TIMELESS RTN4 FOXC2 GSTM5 IGF1 SHOX2 GDF2 SCN7A MEF2D FADD DEPTOR RFXANK CELF1 KISS1 PLK3 CYBB TGFA SERPINF1 EDN3 BAIAP3 CRTC1 TNFRSF21 MAP2K3 MMP12 CSF1R PIM3 HOXD9 FOS EIF3A MESP2 NFKBIA FOSB QKI SLC17A7 RYR1 RAD9A NABP1 SLC13A1 PTPN22 CR2 PDYN DGAT1 PBX2 FHOD1 TTN LHB ATP7A EGLN3 SOCS3 IRF6 PIP5K1A RTP1 FOXM1 NCS1 DCAF1 HSPB6 TBX3 GTF2I MLLT3 SULT2B1 TFAM ATF7IP TLR3 NFX1 TSHB EPO PCLAF NKX2-3 EGR2 UBB MTUS1 PPP1R9B RAE1 CIAPIN1 REST ERC1 PUS1 CDK5R1 ANXA5 S100A9 DPPA3 EEF1E1 PPID RPS6KA2 ZNF536 SDC1 HDAC7 FKBPL UCN LGALS12 HINT1 CTNNAL1 AP3M2 TXN NUMB SMC1A THBS2 RAF1 CREB1 BECN1 CCL19 IRF5 AGTR2 HDAC8 HCRT ANGPT1 CDH11 PIAS3 ESRP2 AREG LHX5 GAB2 RND3 LIN9 IL17C FILIP1 REXO4 RPL35A HNRNPA1 ANXA1 WEE1 RGS6 INHBE CYP4F2 GTF2B STAT6 CALR CNOT6L MBNL1 STAT5B PLIN1 VCAN MYOD1 STAP2 EEF2K BMP1 CD28 STUB1 PSMD6 RB1CC1 SPI1 EZH2 ATG4B FOXA1 INSIG1 EGFLAM PTGER1 CREM TRPC1 GRK5 DLG4 XRCC6 HSPBP1 KLF4 CHP1 DLC1 DIRAS3 NDFIP2 CPT1C EIF4G2 BAG1 REG4 GIP TG TET2 ZNF451 WNT5A TAF4 PTPN2 PRKG1 PRMT5 WWTR1 MYC PITX2 EIF4EBP1 PEBP1 WASHC5 PSMC4 THPO HGF NFIX CYSLTR2 PML ERG PEX5L POU3F3 CYP19A1 SAP30 LMNA GCLC FKBP1B FUT4 ALOX5 HES6 STK4 TAX1BP3 CLSTN1 RBMS3 RBP4 SPRY4 LEPR SMO LOXL2 HOXA5 RNF126 TAT MYOC TBX4 APOC3 PTPN1 PTK2 EFEMP1 DAPK3 HMGA2 CTR9 TREM1 SUB1 NOS2 NR5A1 ADAM15 VAV1 TIAL1 CARM1 RAB5B PSMA2 PALLD PARG MRGPRX1 RREB1 PLCL1 SCN1B IL21 MET DR1 RELA MAGED1 KRAS SRY PRKCB PTTG1 THG1L ETV1 CDH2 PFN1 DAB2 DBP SOX4 NR6A1 FHIT TGFB1 AIF1 TEAD1 SGK1 FIGLA ZNF143 NOX1 GABBR1 RPS25 PPARG GNA15 FN1 INHA NR3C2 CEACAM1 SALL1 HIVEP3 JUP SIGLEC10 CALML3 HOXA11 RHOG MRTFA CCR9 MED30 MAPKAPK3 CASP4 APH1A GPS1 CHMP3 SYF2 NR2F2 URGCP MRTFB DDIT4 ING5 TRPV6 ARSA MECOM ZNF423 E4F1 CNMD ARTN PSMC3 HOXB8 JUN TOX POLG PI3 RFX4 PES1 SV2A HSPB2 ACACB NGFR NKX2-1 GCK OGT STAT5A PELP1 CCNT1 TEX11 BTG3 PENK HAVCR2 ATG5 ADCY1 CDT1 NEK2 PLCB1 RPS18 VDR CYP2J2 NCOA6 FRMPD1 EEF1A2 HDC ALOX12 ZIC3 CYFIP2 MEIS1 TADA3 KAT6B S100A10 MSRA VIPR2 RAC3 ITGA1 RFX3 CFTR ITGB1BP1 UNG ADORA2A GPR68 CCR4 CAV1 PHF6 SNAI2 ALDH3A1 SEMA4A TUBG1 MAPK8 RNF2 HNRNPH1 LGALS3BP RAMP1 PAIP2 EWSR1 RGS9 DMD CALCOCO2 IL9 AKT1 GAD1 GHRH KLF2 DOCK8 BMP7 FURIN CYFIP1 CD3E TFDP2 VGF SAT1 TRIM65 TSPO HIPK1 KLF15 RIT1 TACC3 ADAM10 ASCL2 MBD2 VEGFA CCL15 SEC63 ADIPOQ GGA1 VSX1 NCK1 BCL6 TJP1 FAT1 CSF1 PRCP TNFRSF8 VRK2 NEURL1 DCLK1 PSMD14 IQGAP1 CINP CXCL1 PPARGC1A TRPV4 HSPA9 GIT1 INSIG2 CADPS BTNL2 MDM2 SOX17 LGI1 CCNI CXCR1 MAGI2 SREBF2 ISL2 FOXP1 DDIT3 DYRK1A TAGLN MMP3 PFKFB3 RPS27L ORMDL3 ECT2 NOTCH3 G6PC3 UPF2 PRRX1 TGFB1I1 FZD4 TRAPPC9 NEDD4L GRAP TOX4 FLI1 EPAS1 NCKAP1L ARRB1 SLC18A2 RB1 DRAM1 NCOR1 CLU AGTRAP PPP1R1B PAF1 GCG EIF2B3 CTNNB1 GHRHR MIF KHSRP HK2 PRLR DDB1 MAPK8IP3 ATF2 CCND3 CAMKK2 WDR82 TRDN LYN HTATIP2 PTF1A ABCG1 ASCL1 DSG2 UHRF1 ADRA1D FOXC1 GNRH1 CCL3 ADAM21 NFKBIE NACC2 FBXO31 PPIA RPL5 PLP2 CEP290 QRFP HDAC3 TOM1L1 DUSP1 JUNB CTDSPL CALCR SP7 POU4F1 MAL MAFB GLUL ELAVL3 PIM1 NEU1 FOSL1 NTRK2 CAT COL18A1 CAV3 VIP MAP2 CASQ2 FGF14 TCF4 HSD11B1 TFEB MYB NFKB2 IL27 HOXD4 JAG2 POU4F3 HEXIM1 SULF2 GFM1 PTCH1 ISL1 SETBP1 AMH GFRA2 STMN1 SLC51A TLR9 MECP2 CSHL1 KMT2A FBN1 SERPINH1 SERPINA4 RRAS PSENEN ELK4 FNIP1 CUX1 P2RY2 GH2 GDF1 NDUFS1 PLP1 MYT1 SPN KLF8 SIX4 HAS3 CD27 TNFRSF6B TNRC6B SMAD7 CA9 MED13 RING1 SGPL1 MTOR GTSE1 HOXA10 PAX2 TBL1X BHLHA15 P2RY1 AP2M1 MLXIPL LPL CDK20 DLL1 IGFBP7 PSMA1 ONECUT1 CEBPA FGF23 GLI2 GDNF PDX1 MAPT SP3 HNRNPA2B1 ING3 POU5F1 GNG7 FOLR1 TLR7 PTPRG PDGFD VGLL4 BMPER ADM2 OCLN KCNA1 PURA HSD17B10 CD53 ARFGEF2 SPP1 PROP1 RHOBTB2 EGFL7 UACA MYCN VRK1 CDK5 UCHL5 EGR1 MTM1 PRKD1 IGFBP5 FCGR2A ALKBH5 TGFB2 POU2F1 NNMT GLP1R TASP1 LRP6 OTX2 TCF20 KRT19 CUL4B GAL APOE ELOA ALOX15 CYP11B2 UPP1 CPEB4 SETDB1 AHCY SAMSN1 NDN YWHAG JUND SMPD3 DDX5 NOP58 CCND2 AKAP5 BCL3 PRKCH GSK3B SNCG MAP3K3 YWHAB RPL7A HNRNPDL EREG NGF ENPP1 SCD5 RPS12 OPRL1 NCOA1 PLAT KIF17 MAP2K6 E2F8 TOB2 MAPK8IP2 KLF11 AMER1 ETS2 RGL1 RIPK3 RPRD1B AKR1C3 LDB1 TLE1 CD74 MCF2L NHERF2 WDR1 ACVR1 DUSP10 MAT2B SBDS AP3B1 UBAP1 CDX1 ZIC2 MST1R PDGFRB TP53BP2 CXCL12 IL1R1 KLF3 CX3CR1 MED14 RAB9A EXOSC10 ATN1 HNRNPUL1 IKBKE TNFRSF11A DLL3 BCL2L1 CLASP2 SIAH2 SYNM LILRA2 NPY1R IGF2 HSP90AB1 SLC6A3 SKIL LRAT TCF7L2 TNFRSF10A LTBR GNB1 TNFRSF25 USP22 EFNA1 APP NRG2 PDE3B TNC LCOR KAT7 TP73 TRAF2 UBD ANPEP SENP7 TANK SCX SKI KDM4A DNASE1L3 TRAIP LMO2 SNW1 PTHLH CDK11B CDCA2 FEZF2 ATP5F1A RBBP8 CA4 MFN2 PRKCI CLPTM1L REV3L NPFF NOS3 NLRP12 STK11 JAK2 ATG9B ACACA RNASE1 GPR37 DDX3X NONO GRB10 MAF1 AR CSF3R ZDHHC2 NAB1 BAZ1A HMOX1 NR1H4 DAG1 FKRP TRIB2 IGF1R CCNA1 FANCC ADCY3 ID2 ZBTB8A NFKBIB RAB7B FLOT1 GH1 RPS19 TRIB1 KAT2A RHOH EDF1 CEBPD GNG2 KCNJ11 SNAI1 OGA TLR2 CCN6 EZH1 JMJD6 IL4 SPRR3 FABP1 ELAVL4 CAMK2N2 FGF19 PTPRU RALGDS HBP1 CSTB DMP1 KLKB1 ITCH RBM39 CACNA1D FEZF1 MAP2K4 DAB2IP PPP3CC MAP2K1 LPAR2 POLDIP3 EBF4 IL23A ATP2A2 AXIN1 MAPK8IP1 MUC1 PRDM1 NELFA ASXL1 BTC MYO6 GRM1 RPS14 ADCYAP1 THOC1 SMAD4 EIF4G1 RPS11 IRX4 DRD4 TLR4 ZNF24 GHR CDKN1B TEC GLI1 ELL GTF2E1 GDF3 GALP DAPK2 COL9A1 GRK3 VENTX ILKAP SPIB ADAM12 LEO1 PLCG2 ABL2 SPDEF PTGDS SOX18 LIN28A LNX2 EIF4E SIGIRR LMCD1 EBI3 CLDN2 PTGER4 TMEM8B CMKLR1 NAA15 EIF2AK4 RASGRF1 LPIN1 TRIM39 FCER2 GFAP HAVCR1 MCF2 RGS9BP CDH1 WDR5 GNRH2 GRP THRB CD84 ERCC6 ANP32A CLOCK IL13 ID1 SMARCA4 SRCAP SEMA7A DCC NAPA MARK2 NEUROG3 FMO3 NPY5R CPEB3 CTTNBP2 POMC JDP2 PCBP1 PKNOX1 COPS5 ITK HPGD FUT8 RCOR1 FFAR1 ELK3 PAX8 HOMER3 CETP ERVW-1 ERCC1 RARB NUPR1 METAP2 CHEK1 ACBD3 PHF21A PEX2 GJA1 SYTL4 NMNAT1 RIMS1 CD24 TSC22D1 EDN1 CREBBP POU1F1 TRRAP CSF2 EDNRB VWF PLAC8 USP7 AGT TNF ATP8A2 SSTR3 BCL11B LSM10 SRSF6 PLD1 MYOCD KCNIP3 GPBAR1 NPPA PRKCZ DUSP16 GOPC NUDT2 SERPINE2 SCGB3A2 CELA2A PDCL HNF1A LBX1 CBL MAPK14 E2F4 ERBB2 REG1A NFYA ARHGAP18 CD2AP APLNR RGS2 HDAC4 NFATC2 MACROH2A1 WRN HDAC5 EMILIN1 NOTCH4 PROX1 CTSA ADORA3 LMX1B RPS27 IL1RN OVGP1 PSG1 TRPM2 HOXB7 DIABLO ARF1 C7 OAZ1 POU3F1 MLF1 IFNG GNAQ CCL5 SASH1 CDK2AP1 TCHP PPY KLHL2 MIGA2 CTCF DRD1 CHD5 UBE2I GABRD ZNF76 RPS6 RAB1A RNF187 KEAP1 WNT7A SPIC IRF8 CDK8 POU2F2 CHRM2 KAT6A TNRC6A NUAK1 TFB1M CRKL ATOH1 LHX6 ENTPD5 SETD7 CD14 NRXN1 MBD3 ZNF148 HRAS PER2 U2AF2 PEMT CARD8 SHH NTRK3 ADNP NOC2L GPD1 PSEN2 PIK3CG TCF21 PPARA DDIAS HLA-A MAPKAPK2 BMAL1 KRT3 STX2 MEDAG FAM3B ARHGEF17 BTK PPP3CA PAX3 MAX SH2B3 CUL7 KRT8 ADH1C KDM5A CD5 CSNK2B ZBTB16 BCKDHA SLC6A2 SCGB1A1 PIK3R6 KCNA3 CD36 CSF3 PDCD4 TAS1R2 MYD88 CBFB TRB NPM1 OMG MFAP2 ZBTB17 BHLHE22 C3 LMX1A ZMYND10 GNG13 RAD51 MEMO1 KLF1 E2F6 MYBBP1A IL1B RGN IRS1 SAMM50 SETX AP2S1 ACOT11 RNF31 CDON ILK NR2E1 CDC27 ECSIT FGF20 VTI1B ARF6 DPY30 IL1A FGF9 POR NSD2 TRNAU1AP PTGFR NFE2L2 BCAP31 LTK SS18 PER3 PTPRN2 LCAT MAPK3 ALDH2 NPS DEAF1 G6PC1 LGR4 APOA4 LSS ZFYVE16 SSB HOXB13 ABCB4 BRD1 CHADL KCNIP2 ESRRG NCK2 BMPR1B DIAPH3 LRRC8C POU6F1 COIL CRH FBXO42 EN1 GCLM MDC1 ADRM1 DBH DECR1 NRL DIO3 MSH2 NSF IKZF3 ABI2 SET STK16 APOC1 HYOU1 TAL1 TNFSF11 PLIN2 PLSCR1 ADAMTS12 CD40 SOX21 SCAP IHH HOXB4 GSC FOXG1 BRCA1 SALL4 AMD1 IFNA2 MED15 SENP5 LGALS1 SH2B2 ZNF326 ACVR1C IL17A PLAUR GATA6 NUB1 SMC3 RGS11 ADIPOR1 CD59 INHBC PRRX2 CRY2 DGCR8 VEZF1 TAF4B BDNF FOXO1 DVL2 SUZ12 NPY2R PRKAA1 SLC1A2 CASP8 ESRRB E2F7 NF1 TFPI2 TICAM1 NEFH PRNP MUC13 NLRX1 VTCN1 MED1 AICDA UBE2E1 NRF1 HIVEP2 SOD2 CCNA2 RASA1 EGF SLN COPS8 IKBKG E2F3 MYT1L SEPTIN9 LIPE EIF3E BMPR1A THAP1 GABBR2 CIDEC HAO1 MAPK13 ARNT2 AIM2 GSTP1 SPAG9 SRD5A1 NMB NRAS PDE3A P2RY4 ASF1A ADRB3 SELENOS GRN RAB27B CCDC3 KLK5 ARID4A NAMPT HOXB9 XBP1 SH2B1 ROCK1 IPMK CR1 GADD45A RPL12 RAD23A HTR2A MAPK1 AVPR1A PRDX4 INSR ID3 DLG1 LIMS1 OXTR S100A7 EPHB1 ARID1A CASP14 PSIP1 CNTF SIX3 PMS2 SLC2A2 BMX PPP2CA IL18BP KDM4D CREG1 XRN2 RUNX2 ABCC8 RCHY1 PSEN1 SRC GATA4 TRH ELP1 BSCL2 PRKAG3 MAML1 RPS5 HSP90AA1 RFXAP FAS RARRES1 DRD2 COCH GNB5 IL12A PTPN13 MB NUP98 NHERF1 CNGB3 PCSK9 ELK1 IGFBP1 NPC1 EPHB2 PRKACB IFNAR1 SDHA AFM SSH2 PSMC5 GNMT GADD45G VHL PAX7 RAP1GAP PHF8 EIF4EBP2 HCAR1 DDX1 FGF2 BRAT1 WDR13 MYRF HAMP KCNJ12 RAB31 ARID1B STEAP3 DDX17 SRRT MERTK PPP1R9A CDKN3 LHX2 YBX3 LAMA4 CDK4 PLD2 ATG7 AMBN CCND1 AFF4 PNKD IFNB1 PTPRF NR1H2 THRA IGL NPAS2 JAK1 PRKCSH GSN ACTN4 BMP5 STAT4 H2AZ1 TNFRSF12A RANBP9 CD86 H2AX XIAP ICMT GPX6 HDAC1 RXRA SRPK2 NR3C1 ACHE CNBP CUL3 NCOR2 EHF MED4 RECQL5 GOLGA3 DACH1 CHRM1 APBB1 CBX3 CALCOCO1 EXOC3L1 PLIN5 TRIB3 TFAP2C NFE2L1 CHMP4C GABRA1 GSX2 LY6D SENP6 PSMB9 RORA HTT STAT3 CHFR NANOG LGALS8 CCNC FGFR2 NEFM PAWR RAC2 IGK PRKAA2 MAGEA11 STAT1 GSTT1 TLL1 TRAF1 MMP7 PDZK1 GNB3 TEAD3 TXNIP AHI1 LIPG CPEB1 PLXND1 DEF6 NPC1L1 SKP2 ZBTB5 RYR2 NLRC4 TBXT SUMO3 HDLBP EGLN2 ATF6 RPE65 ELF4 LUM RPS15 CXXC1 COP1 SRF CRP PIK3C2A PSME3 PRDM8 HDAC2 CMYA5 L1CAM ERN1 CLDN1 CTNNBIP1 EPCAM NOTCH2 AHR PDE4B IL3 DYNLT3 SOD1 CNGA3 PROK2 TP53 EPC1 NR5A2 PDCD6IP TNFSF12 ADGRG1 PIP5K1C WNT3A ARAF PAXIP1 TM7SF2 SPRED1 ATF5 NTS N4BP2L2 RPS3 BMP4 XRCC1 NELFE MLX MAD2L2 S100A8 ZNF512B TYROBP HEY1 CSNK1E HMGN1 FOSL2 EP300 F2 RBBP4 SLAMF7 FGF21 DNAJB4 EDIL3 C9 PARP2 ESR2 GTF2F1 SMARCE1 GDF15 IL15RA SP4 EPGN AZU1 CLTRN RBCK1 CEBPB HSPB1 BMP2 MAP2K7 PTH BCKDK RNF20 RBL1 ITGA5 WNT1 LCLAT1 H1-4 GRPR PCGF2 ZBTB7C FAF2 ZBTB20 FYB1 LCN2 DHH CAMP ANXA7 ATAD2 MEF2A PRSS3 NRIP1 STAM ARHGEF11 GAS6 RRAD PPARD PDE6B IGFBP4 SOX6 PCDHGA12 RXRB IL10RA IL13RA2 TAF10 SLC30A7 TWIST2 NR2F1 KLF16 MED17 CBX5 NPAS4 NASP BDKRB2 GFI1 ADORA2B NET1 FKBP1A ACVR2B ZNF335 RARRES2 MED24 CCNDBP1 RICTOR SUMO2 ABL1 PITX1 GZMB HOXC6 DNAJA4 HAND2 PSMB5 PIGQ ACSL5 RPS6KA5 RAG2 BACH1 HTR6 SLC9A1 CCL7 RS1 ACTL6A NR2F6 HSD17B4 MDK IGFBP3 POU3F2 CHUK NAP1L2 NDUFAF3 ADAM9 IRX5 UGDH SSBP2 MADD PIP5K1B UBA3 SELPLG OPN4 NR4A1 TCOF1 EPB42 S100B JAG1 PTOV1

Column: 12035_2018_1252_MOESM2_ESM.xlsx-S12-IPA_Results_for_Neuron_and_Glia_Modules_Conserved_Between_Mouse_and_Human
Caption: brain region and cell type are primary contributors to variance in gene expression (Fig. **S1**)  (XLSX 40.0 MB)
Genes (389): KRAS BCL3 HSF4 HPGDS PTGIS BFAR BCKDK FOXO3 CETP UBE3A CLEC7A HMOX1 GSTK1 MAP2K2 CTDSPL2 ZNF91 RCE1 PLCL2 MNX1 PTEN SOX4 ITGA1 EIF2AK3 LEPR DUSP5 NFATC1 SCX BRD2 SPARC PPARD AR JUN ACOX1 ERG HOXA2 APP BMPR1B DYNC2LI1 HOXA10 ATF3 SLC22A1 CA4 ZEB2 VGLL3 AMELX NFAT5 RASSF8 TBXT SMAD7 HNF1B IGF2BP2 HOXB2 ERVW-1 LIMS2 B4GALNT2 PKP2 NAB1 PNPLA2 KLF11 OGA HIF1A NR1I3 USP46 ETV1 TGM2 KDM5B ATG12 KMT5B MLXIPL NKX3-2 MMP9 IDO1 SLC22A2 TNFSF11 ADAMTS12 TAB2 MYC H4C3 FANCD2 SLC25A13 FGFR3 SOX5 POR HMGA1 C5AR1 TFAM MAP2K1 SCD GLI1 NCEH1 KITLG ALKBH5 SP6 CTCFL VIPAS39 CDCA7L ZAP70 LAMA2 CHGA SERPINF1 IL1A PON2 EGFL6 CHCHD2 NRG1 RXRG CDX2 IL4 CYP2E1 MRPL12 CXCL13 EIF2AK4 C3AR1 PPP2R5B HIC1 BTNL2 VPS33B CNTFR PLP1 IVNS1ABP PPP3CA FBXO32 STAT6 LONP1 ZFPM1 MYOC TUBB3 CFTR F3 CEBPD ANKH VHL CSRP3 SRC MUC1 TFAP2B TNF PTGER4 F2R FAM3B EP300 NCOR1 PEMT TP53 PRL LIMS1 RBM5 SIAH2 IGF2R KRT14 HSPA9 ZNF85 PDZK1IP1 NR3C1 KIF3B DMP1 MYRF POU3F1 APH1B IKBKB FOSL1 HAND1 GJD2 PLCL1 PRKAA1 TGFBR2 MKNK1 ALDH2 MCAM MAPK14 KLF2 PDX1 IFNAR1 S100A9 CACNA1C TP53INP1 ACKR3 HSP90AA1 RBM3 ZNF429 ACVR1 ARSA NBEAL2 MAPKAPK3 F2RL1 EIF3E GAS6 LTBP1 SIRT3 SOX9 OSM EGLN1 EIF2AK2 BRD4 CEBPA DST APC RBPJ S100A8 ANXA1 ADIPOR1 IDH1 FOXO1 MTCH2 NTF4 TGFB1 DMD MAD2L1 TRG KLHL40 RARB GJB6 TREM1 IRAK4 EDN1 ERBB2 SELENOS PKD1 ZNF100 NRIP1 PPARA MLX TGFBR1 KAT5 IFNG STAT5A TRIM24 SPRY1 FABP7 WNT3A SOST IL18 PPP2R2A PGR CEBPB EPO SRY CCN5 CREBBP IL10 NR3C2 NFYA ITGA2 YAP1 RASSF1 MAP2K7 STAT3 BSCL2 BTG2 TRIB3 ERMN HOXA1 FLT1 MAPK1 SNAI1 AGT SERTAD2 HERPUD1 BMPR2 MYL2 MXI1 SRD5A1 TSC2 CFB IFNA2 DES GKN1 ERCC6 NFKB1 HDAC2 IL17A STIL NPC1 SMAD6 PAX3 EPAS1 HDAC1 DAG1 SP1 GDF2 CLDN6 ATF5 TENM1 PRDM1 IKZF1 ZNF528 FN1 FGFR1 ADAMTS7 PRNP CDC14B IL25 MTOR CCDC88B DCC ZNF431 RXRB ASS1 FGFR2 IFT88 NR1H4 TDO2 FGF8 IFNB1 CIP2A CERS5 RAC1 IL1B ANGPT2 POU2AF1 PHF5A OTX2 FOXA1 SLK RAB23 MAN2C1 FKRP ATF4 SMARCD3 FGF2 NFKBIA ITK PAX9 NR4A1 ESR2 GPX1 BDNF PLOD1 IL10RA BMP4 ZNF366 ACOT8 TET2 POU2F1 POU4F1 ACP3 NOXO1 CAV2 GLIS2 IFNAR2 PLIN1 TGFB3 BMP7 GJB2 RET TP73 MITF SHH ZNF43 VAMP7 MED13 MAFA PAF1 ATF6 TMPRSS6 KLF15 GPD1 IRF7 PIWIL4 GH1 SNAI2 TFAP2D TRIM33 BMPR1A DHH EEFSEC PPARG SOD2 TCF7L2 ITGB1 PPARGC1A CD247 CLOCK DGCR8 ZNF665 ETV4 RXRA ZNF708 AP2A1 ZNF254 EGF NCOA4 ABCC8 GJA3 EMP2 GJA1 CTR9 PTH HOXC4

Column: 12035_2018_1252_MOESM2_ESM.xlsx-S12-Unnamed_16
Caption: brain region and cell type are primary contributors to variance in gene expression (Fig. **S1**)  (XLSX 40.0 MB)
Genes (48): PAX6 TCF7L1 SLC2A4 FAS AGPAT2 MECP2 IFRD1 ACACB PLD2 HTT POU3F2 ALDH1A1 ATN1 APP PSEN1 ADORA2A TFAM PDLIM2 HDAC4 NEUROD1 PHF21A RORA REST PLN EPO LHX1 USP37 SHANK3 FMR1 MSC FANCC RTN4 NR6A1 SNCA RCE1 MAPT BDNF EGR1 HOMER2 ADRB2 S100B UBQLN1 STMN1 CHRNA7 ICMT CREB1 RPS6KB1 MKNK1

Column: 12035_2018_1252_MOESM2_ESM.xlsx-S12-Unnamed_25
Caption: brain region and cell type are primary contributors to variance in gene expression (Fig. **S1**)  (XLSX 40.0 MB)
Genes (57): AP2M1 AGPAT4 GCAT MICAL2 CYGB ITPK1 PLD3 MVD PORCN PLCL2 HK1 SPTBN2 B3GAT3 COPE ITPKA MAPT SAT2 TUBA1B MAPK1 TIAM2 CAMK2B PTDSS2 HOMER2 ACOT7 UCHL1 BAIAP2 ATP2B1 GNAS SULT4A1 POLR1D NSF CAMK1 SEMA3A TPI1 DHPS MPI PRKCZ DHCR24 CSNK1E YWHAH CDIPT IDS ACSL4 NRGN MAP2K4 ITPR1 SH3GL2 ACACA RAC3 GNG4 WBP11 PPARD UBE2D2 PDE2A EPHA5 FAAH CMAS

Column: 12035_2018_1252_MOESM2_ESM.xlsx-S12-Unnamed_26
Caption: brain region and cell type are primary contributors to variance in gene expression (Fig. **S1**)  (XLSX 40.0 MB)
Genes (51): PRMT2 DHCR24 MAPK9 PRKCB RASSF5 ITPR1 LIMK1 FLOT1 RAC3 EPN2 TUBA1B CAMK1 PPARD PDE2A THOP1 SULT4A1 ITPK1 GRIK5 AP2M1 MAPK1 LMNA CHD5 ACACA CAMK2B CRY2 MAP2K4 PPME1 GNG4 CSNK1E ITPKA GRIA1 MAPK11 YWHAH MAPT GNAS PSME3 PLCL2 TUBG1 GDI1 ATP6V1C1 PORCN AP2A1 HERC2 MARK2 WASF1 PLD3 TOLLIP UBE2N B3GAT3 PRKCZ PFKP

Column: 12035_2018_1252_MOESM2_ESM.xlsx-S12-Unnamed_27
Caption: brain region and cell type are primary contributors to variance in gene expression (Fig. **S1**)  (XLSX 40.0 MB)
Genes (50): GNG3 ITPR1 GRIK5 UBE2E2 PRKCZ AIP CAMK1 ACSL4 ARHGAP1 PLD3 TOLLIP GNAS EPN2 CAMK2B BAIAP2 KALRN TUBG1 PRKCB RAC3 PLCL2 LMNA B3GAT3 CDK5R1 LIMK1 TUBA1B MAPK11 MAPK9 ARHGDIG AP2A2 AMPH RASGRP1 ATP1A1 ARHGEF11 ACACA TUBB2A ATP2B1 DLG3 ARHGEF2 EXTL1 SPTAN1 MKNK2 SORCS1 GABRB3 DNAJA4 SULT4A1 MAPK1 KLC1 GRIA1 PFKP MAPT

Column: 12035_2018_1252_MOESM2_ESM.xlsx-S12-Unnamed_28
Caption: brain region and cell type are primary contributors to variance in gene expression (Fig. **S1**)  (XLSX 40.0 MB)
Genes (37): LIMK1 ITPR1 AP2S1 PACSIN1 PFKP ARHGEF2 EPN2 SPTAN1 WASF1 GNAS ARHGAP1 PLCL2 AAK1 MAPK9 TUBA4A YWHAH CDIPT CAMK2B MAPK1 ACOT7 RASGRP1 MAPK11 ARHGDIG GNG3 GRIA1 AP2A1 BAIAP2 HOMER1 TUBB2A PRKCB RAC3 PGAM5 PRKCZ CAMK1 EXTL1 ACSL4 RASSF5

Column: 12035_2018_1252_MOESM2_ESM.xlsx-S12-Unnamed_29
Caption: brain region and cell type are primary contributors to variance in gene expression (Fig. **S1**)  (XLSX 40.0 MB)
Genes (34): RAC3 GABRG2 CAMK2B MAPT CHRD WASF1 PRKCB DYNC1I1 ZYX FABP3 THTPA RASSF5 SH3GL2 ARHGEF2 KALRN ITPR1 EPHA5 BAIAP2 ARHGEF11 TPM1 CAP1 ACTL6B GRIA1 PGAM5 CDK5R1 GNG3 MAPK1 TUBG1 TUBB2A PRKCZ MAPK11 PLCL2 LIMK1 MAPK9

Column: 12035_2018_1252_MOESM2_ESM.xlsx-S12-Unnamed_30
Caption: brain region and cell type are primary contributors to variance in gene expression (Fig. **S1**)  (XLSX 40.0 MB)
Genes (23): TUBB4A ARHGEF11 TUBA4A NAPB LIMK1 ITPR1 GNAS MAPK9 TUBB2A AP2S1 CAMK2B ARHGEF2 CDK5R1 PLCL2 PRKCB ITPKA AP2A2 TUBG1 THTPA MAPK1 MAPK11 GNG3 PRKCZ

Column: 12035_2018_1252_MOESM2_ESM.xlsx-S12-Unnamed_31
Caption: brain region and cell type are primary contributors to variance in gene expression (Fig. **S1**)  (XLSX 40.0 MB)
Genes (20): RAC3 TUBB2A PLCL2 MAPK11 ZYX GNG3 PRKCZ AP2S1 THTPA ARHGAP1 CAMK2B ARHGEF11 ITPR1 TUBG1 ATP6V0A1 TUBA4A AP2A2 LIMK1 WASF1 PRKCB

Column: 12035_2018_1252_MOESM2_ESM.xlsx-S12-Unnamed_32
Caption: brain region and cell type are primary contributors to variance in gene expression (Fig. **S1**)  (XLSX 40.0 MB)
Genes (19): WASF1 AP2S1 GNG3 LIMK1 ITPR1 RAC3 MAPK11 TUBB4A ARHGEF2 TUBB2A TUBA4A CAMK2B AIP STX1A MAPK9 ATP6V1E1 PRKCB PRKCZ RAB4B

Column: 12035_2018_1252_MOESM2_ESM.xlsx-S12-Unnamed_33
Caption: brain region and cell type are primary contributors to variance in gene expression (Fig. **S1**)  (XLSX 40.0 MB)
Genes (17): CAMK2B ZYX LIMK1 MAPK9 TUBA4A PRKCZ PSME3 TUBB4A RAC3 ARHGAP1 PRKCB DYNC1H1 GNG3 AIP ITPR1 PLCL2 ARHGEF11

Column: 12035_2018_1252_MOESM2_ESM.xlsx-S12-Unnamed_34
Caption: brain region and cell type are primary contributors to variance in gene expression (Fig. **S1**)  (XLSX 40.0 MB)
Genes (11): TUBB4A NSF CAMK2B LIMK1 AP2A2 ITPR1 PRKCZ MAPK11 GNG3 PRKCB ADAM11

Column: 12035_2018_1252_MOESM2_ESM.xlsx-S12-Unnamed_35
Caption: brain region and cell type are primary contributors to variance in gene expression (Fig. **S1**)  (XLSX 40.0 MB)
Genes (8): RAC3 PRKCZ LIMK1 TUBB4A SPTAN1 CAMK2B PLCL2 PRKCB

Column: 12035_2018_1252_MOESM2_ESM.xlsx-S12-Unnamed_36
Caption: brain region and cell type are primary contributors to variance in gene expression (Fig. **S1**)  (XLSX 40.0 MB)
Genes (8): LIMK1 CDK5R1 ATP6V1B2 CAMK2B PRKCB GNG3 PRKCZ MAPK11

Column: 12035_2018_1252_MOESM2_ESM.xlsx-S12-Unnamed_37
Caption: brain region and cell type are primary contributors to variance in gene expression (Fig. **S1**)  (XLSX 40.0 MB)
Genes (6): NAPB RAC3 NSF CAMK2B ARHGEF11 PRKCB

Column: 12035_2018_Article_1252.nxml--Upstream_regulators
Caption: diversity of transcriptional responses to genetic selection into several modules of correlated genes (Fig. **2**)  Functional overrepresentation analysis for selection-responsive modulesUpstream regulatorl-dopaWNT3ACalmodulinCREB1BDNFHDAC4PPARALipopolysaccharideTretinoinCgMYCCTNNB1XBP1STAT5A5-FluorouracilCD283-Nitropropionic acidCa2+GATA6KMT2A
Genes (12): GATA6 CREB1 HDAC4 CD28 WNT3A XBP1 PPARA CTNNB1 STAT5A BDNF MYC KMT2A
